Paper: PMC11393413
Source: Rummagene, which extracts columns of genes from supplementary tables. Genes are given as human symbols even where the study used another organism, and not in the table's order.

Column: 44321_2024_105_MOESM6_ESM.xlsx-DLD1_untr_vs_oxa-Unnamed_1; 44321_2024_105_MOESM6_ESM.xlsx-DLD1_untr_vs_oxa-Unnamed_11
Genes (19): RGS22 FCGRT CCDC27 ARHGDIG PRR35 TXNIP IGF2 ATAD3C DIRAS1 LYPD1 KRTAP3-1 LCN6 PAX5 LCN10 KCNB2 TBXA2R LYPD5 AZU1 C16orf90

Column: 44321_2024_105_MOESM6_ESM.xlsx-HCT15_untr_vs_oxa-Unnamed_1; 44321_2024_105_MOESM6_ESM.xlsx-HCT15_untr_vs_oxa-Unnamed_11
Genes (65): EDN2 EBI3 LRRC36 MATK CACNG8 PHF21B EIF4E1B LRRC15 SSTR3 TPSD1 PTPN7 GNAO1 ZFP28 SRRM4 HSPB8 C4orf54 ZFR2 SCN2B KRT9 TMPRSS7 MYL9 LCN10 IGFL1 ANO2 CYP24A1 RFPL4A DYDC2 GARIN5B AZU1 XAF1 LCK KRT17 PRR35 KRTAP2-3 ADAMTS2 WFDC1 CREB3L3 FLT4 DRGX TMEM40 GCNT4 NXPH3 HBA1 RTP4 SLC15A3 IL2RG TXNIP CHRNA6 APOL3 HOXD1 C16orf90 ELF5 IGF2 NYAP2 REN VSTM1 ATP1A4 COL24A1 RNF113B HCAR3 NPPB HS3ST6 CIBAR2 ITGAM BIRC7

Column: 44321_2024_105_MOESM6_ESM.xlsx-HCT15NTC_vs_TKO-Unnamed_2; 44321_2024_105_MOESM6_ESM.xlsx-DLD1_NTC_vs_TKO-Unnamed_1
Genes (92): FLG ARHGAP40 COX7A2 PRKCH ANKRD1 TMC5 PRSS8 AUTS2 SRPX CCN1 ANK2 KIF26B VAV2 ARNT2 SLC40A1 COLGALT2 CXCL16 EEF1A2 ZNF559 ZNF141 PCDHGA10 ZNF470 KIF23 PLA2G4F ZNF697 AGPAT4 WIPI1 ZNF875 TMT1B HYCC1 NPTX2 MAPK12 PALM3 ROBO3 CCL28 DLX3 DIAPH2 ATL3 CLIC5 SLC2A3 SLC16A3 ZNF577 NREP OLR1 WDR48 TPM2 MAGED1 IPO11 LHX5 MSI1 HSD11B2 CADPS2 TGM1 RHOBTB1 MYO9B KLHL4 ERAL1 FAM114A1 DPEP1 MMP14 ZNF260 SEMA6B TMTC2 CYBRD1 AKR1E2 QPCT KCNJ5 HMGCS2 CMBL ZFP30 STOM GLMN NTN1 WWC2 SIPA1 PXMP4 AHI1 PCDH1 GABARAPL1 QPRT RUSC2 S100A4 ARSL LRRC2 PTPRD BTNL9 TRPV3 PRKCQ ANXA6 MAP2K6 GDPD5 GPC4

Column: 44321_2024_105_MOESM6_ESM.xlsx-HCT15NTC_vs_TKO-Unnamed_12; 44321_2024_105_MOESM6_ESM.xlsx-DLD1_NTC_vs_TKO-Unnamed_11
Genes (93): CYBRD1 GABARAPL1 TPM2 MAGED1 NREP KIF23 NPTX2 OLR1 ATL3 LRRC2 LHX5 GDPD5 MAP2K6 AHI1 TGM1 WDR48 S100A4 ARSL EEF1A2 SRPX COLGALT2 PCDHGA10 PRSS8 ARNT2 TMTC2 ZNF470 TRPV3 AKR1E2 ZNF875 FAM114A1 ERAL1 RHOBTB1 HMGCS2 NTN1 ANK2 AGPAT4 RUSC2 PRKCQ TMT1B PRKCH ZNF260 QPRT WWC2 SEMA6B ZNF141 HSD11B2 TMC5 MAPK12 CXCL16 KCNJ5 ANXA6 MSI1 QPCT COX7A2 CADPS2 CLIC5 HYCC1 DLX3 PCDH1 SLC40A1 WIPI1 CCN1 BTNL9 SLC2A3 DIAPH2 ROBO3 IPO11 GPC4 SLC16A3 PLA2G4F PALM3 CCL28 ZNF577 MYO9B VAV2 KLHL4 SIPA1 CMBL ZFP30 DPEP1 PTPRD ANKRD1 NOMO2 STOM MMP14 ARHGAP40 FLG ZNF559 KIF26B PXMP4 AUTS2 ZNF697 GLMN

Column: 44321_2024_105_MOESM6_ESM.xlsx-HCT15NTC_vs_TKO-Unnamed_14; 44321_2024_105_MOESM6_ESM.xlsx-HCT15NTC_vs_TKO-Unnamed_24; 44321_2024_105_MOESM6_ESM.xlsx-DLD1_NTC_vs_TKO-Unnamed_14; 44321_2024_105_MOESM6_ESM.xlsx-DLD1_NTC_vs_TKO-Unnamed_24
Genes (29): TNFRSF11A SORT1 KIAA1549L HMGN5 GUCY2C PTPRR SERPINE2 TTLL7 IFI44 VIL1 BCL11A VAV3 CXCL3 MKX SRSF3 HLTF PKIB SLC1A4 SPNS2 RPL12 ST8SIA1 IL7 PHGR1 NKAIN2 NR2F1 BMPR1B COBLL1 SLC6A14 TNIK

Column: 44321_2024_105_MOESM6_ESM.xlsx-HCT15NTC_vs_TKO-Unnamed_26; 44321_2024_105_MOESM6_ESM.xlsx-HCT15NTC_vs_TKO-Unnamed_36
Genes (185): FAM20C SATB1 PCLO PCDHB2 WNT16 MANEA B3GAT2 ETS2 RAB27B LRP4 DPYSL3 SLC44A4 PCDHGB7 IRAG1 PALM3 PLAG1 CDH12 ZNF45 ACSS1 SOX9 PLIN2 ZIC2 SHC2 PDGFC ALDH1L2 CLIC5 HOXA6 TXNIP INPP5D ELAPOR2 TRPS1 ZNF845 ITPR2 SP6 CST7 RAMP1 C1QL1 VWA5A DACH1 ARHGAP24 SKAP2 PLPP3 PCDH7 MAML2 CAB39L OSR1 DAB2 FMNL3 VSNL1 KCNJ8 FOXO6 RAB32 KCNV1 MT1M ZG16 OPRD1 PTPRD EFHD1 FLRT3 TMPRSS4 PDE10A HMSD SLAIN1 GABRA2 SULT1C3 PLOD2 TSPAN8 ZNF235 HAS2 RGL1 H1-0 ABCB1 GPRC5B SIPA1L2 DMRT2 SCN5A ZNF716 PRICKLE2 EFNB2 C11orf21 OGDHL TGFB3 IL7 AUTS2 MAF ITGA9 HOXA3 PDK4 TMPRSS13 FLT1 CCL25 FLRT1 NPM2 DIRAS2 LDLRAD1 ALOX15 CCDC3 TBC1D8B HOXB6 SHROOM4 FOXP2 CPA5 RBM20 SLC52A1 OTULINL ZBTB7C HMGN5 CCDC175 SLC6A7 LAMA1 NTN4 AGBL2 ALDH3A2 TGFBI HOXB3 HPN B3GALT4 C6orf141 INPP4B NTN5 AMOT NTRK2 ZNF432 HEPH CECR2 EREG ST8SIA1 CD177 SLC22A31 EEF1A2 MYO3B NFATC2 KLHL13 NEDD9 FOXQ1 UGT1A6 RAPGEF4 ROR2 PALM SEMA3A RHBG SCIN INHBB APBB1 SLC7A8 DMD PRF1 HOXA7 TM4SF1 SLC51B PRR15L SULT1C2 TMPRSS2 GABRE GAS7 TMEM52B C16orf54 DDC FGL1 HOXA5 LRRC10B RBM11 FREM1 SESTD1 CGNL1 ADGRF4 ZNF253 GABRA3 SMOC2 SLC1A3 MAFB TDO2 GSDMA IL36RN MAN1A1 HOXB5 ARHGAP28 MOGAT3 HOXB8 CD74 PRAME CRYBG1 SLC30A10 KLHL14 ANTXR2

Column: 44321_2024_105_MOESM6_ESM.xlsx-HCT15NTC_vs_TKO-Unnamed_38
Genes (177): DUOXA1 ARMCX1 RCAN2 PAH GRM6 SCN11A IGSF11 CKM CHST11 FGF13 AOC3 SLC6A13 LINGO4 GZMM FRY CNDP1 NLRP3 CYGB IL16 IL2RG SPTLC3 MEGF10 KISS1 NLRP7 NIBAN1 ESRRB PRSS57 TTLL9 KRTAP2-3 KCND3 SLC22A1 SULF1 MUC12 FTCD LRRN2 GJC1 MARCHF4 SYNDIG1L NOS3 CHSY3 SLC10A6 NPAS3 ALOX15B FBLN2 RFLNB NELL2 ODAM ALLC A1CF PLA2G4C ADAMTS6 ADORA2A DUOX2 KRT17 RSPO4 DRD2 LVRN TBX15 SMIM38 RTN1 JPH3 GSG1L CCDC166 ZSCAN4 SLC13A5 LRRC32 TDRP SLC22A14 STAB1 ZNF512B KLKB1 UBQLNL CACNA2D3 TG DNAH10 NCF1 CACNA1H TMEM59L BDNF DGKI TEX19 F7 ITIH3 IL13 DAAM2 MOBP DNAJA4 GRIN2B GRIP2 RIIAD1 ALPL ARHGEF10 SSUH2 SLC6A12 KCNMA1 HYDIN ALB ERVH48-1 GARIN1B NPPB SLC7A4 CYP3A43 ZNF454 AKR1B10 ADAMTSL1 KCNN3 NXPH3 DPYSL4 ANPEP IGFBP3 HGFAC CHRND JAKMIP3 HK3 SMIM23 OR2AE1 CATSPERB HDAC9 IGFL1 LHX3 SLC6A17 CST1 SERPINF2 GALNT14 MAB21L3 CYP2E1 CLIC2 PVALEF CAMKV GNG2 COL2A1 P2RY1 GIMAP2 SIGLEC1 LPAR3 PID1 DKK1 NOG CX3CR1 OBSL1 KCNJ6 EPHA3 DUOXA2 EHD3 ACADL KCNT1 ESPNL EBF3 MANSC4 REELD1 PTGS2 SEMA5A PDE1A CACNA1B ANKRD1 PXDNL KCNE2 GALNT9 COL20A1 ANKK1 TMEM200A EPHA8 CYP2C9 FGF9 MYH15 IRF4 ATAD3C GAS2L2 SERPINE1 IFI44L TRPC7 ALOX5 RP1 ATP4A HHATL SLC17A9 GASK1A

Column: 44321_2024_105_MOESM6_ESM.xlsx-HCT15NTC_vs_TKO-Unnamed_48
Genes (175): CKM JPH3 CAMKV GRIN2B SLC17A9 NLRP3 CYP2E1 ARMCX1 CYP3A43 RCAN2 FTCD COL2A1 KRTAP2-3 MANSC4 SERPINE1 PLA2G4C FGF13 GAS2L2 OR2AE1 ARHGEF10 SLC22A14 ODAM MYH15 CYP2C9 GIMAP2 LINGO4 PAH F7 NELL2 ATAD3C NPPB ZSCAN4 KCND3 PXDNL NOG HGFAC ALLC ALOX15B TRPC7 CCDC166 EPHA8 SIGLEC1 ZNF454 RFLNB NLRP7 FBLN2 COL20A1 CATSPERB PTGS2 LRRC32 P2RY1 SLC7A4 GJC1 SCN11A SEMA5A IRF4 SLC22A1 A1CF SLC10A6 DKK1 OBSL1 RSPO4 RP1 GZMM KLKB1 SSUH2 AOC3 ADAMTS6 MUC12 IFI44L ALOX5 HHATL GRIP2 STAB1 EHD3 TEX19 EBF3 EPHA3 KRT17 CYGB SLC13A5 CX3CR1 PRSS57 ESPNL IGFL1 FRY CACNA2D3 ADAMTSL1 DUOXA1 ADORA2A MOBP PDE1A ALPL NPAS3 TMEM200A GALNT9 DUOXA2 NIBAN1 KCNN3 TMEM59L NCF1 TBX15 LVRN IL13 IGSF11 MEGF10 SULF1 GNG2 DAAM2 ANPEP HYDIN LPAR3 SMIM23 KCNJ6 GASK1A KISS1 CST1 MAB21L3 REELD1 SPTLC3 DPYSL4 DUOX2 NOS3 JAKMIP3 NXPH3 TTLL9 ZNF512B GALNT14 UBQLNL LHX3 HDAC9 BDNF RTN1 ESRRB ITIH3 CACNA1B ATP4A KCNT1 DNAH10 FGF9 CNDP1 GARIN1B CACNA1H KCNE2 DRD2 SLC6A12 AKR1B10 IGFBP3 IL16 PVALEF TDRP ANKK1 ACADL PID1 KCNMA1 ANKRD1 SERPINF2 LRRN2 CLIC2 GSG1L HK3 IL2RG DGKI CHRND SLC6A17 GRM6 DNAJA4 SLC6A13 ERVH48-1 TG RIIAD1 ALB CHST11 CHSY3 SYNDIG1L

Column: 44321_2024_105_MOESM6_ESM.xlsx-DLD1_NTC_oxa_vs_TKO_oxa-List_of_top_downregulated_genes_between_NTC_oxa_vs_TKO_oxa_DLD1
Genes (156): CLIC5 FLG TGM1 DPEP1 TPM2 MAPK12 FOXN3 IPO11 ZNF620 BTNL9 MSI1 CCL28 KLHL4 SLC39A8 SULT2B1 CYTIP MARCHF8 CADPS2 HTR1D GSTM3 SLC16A3 PALM3 S100A10 GPC2 FER1L6 CALCA NIBAN1 KIF23 ATL3 GAMT QKI MAP1LC3A AURKA NDRG2 GPC4 PLBD1 CYBRD1 LTBP1 DZIP3 SLC7A8 KIAA1217 ZNF559 WIPI1 LAMA5 CHMP5 ZNF718 PROM2 PDE3A TFRC QPCT AFAP1L2 ARNT2 LRP12 RABGAP1L ARHGAP40 THSD4 ECPAS TMC5 HSPG2 CXCL16 FAM114A1 IQSEC2 COX7A2 PTPRD GLIPR2 PDE4D ZNF577 LGALS3BP ZNF260 HMGCS2 NDUFAF4 NREP MLF2 PCDHGA10 MAGED1 GAN FHOD3 TSPAN12 BAZ2B THNSL2 ZNF185 ARMCX3 TMEM64 ACP6 TPK1 GGT7 APRT PRSS8 CMBL TRPV3 PRKCQ PLCE1 ZNF532 DGKH TRANK1 WWC2 NBEA DEGS2 GLMN COLGALT2 SIPA1 ZFP30 TXNIP VAV2 THADA ARSL DNTTIP2 PSD3 TMEM52B SEMA6B SLC2A10 PRR15L ZNF141 ERAL1 TMED3 KCNJ5 ZNF875 SLC8B1 HK1 MMP14 LHX6 PRKCH SCEL POLR3G TMTC2 ZNF761 PLA2G4F SRPX GSTO2 ICAM1 USP47 WDR48 FAM114A2 FBP1 DGKG HSD11B2 LEPR NINJ2 SCIN PERP QPRT TMT1B ARHGEF4 EPB41L2 G6PD POF1B ELFN2 CABP4 DIAPH2 OLR1 HYCC1 STOM NPM2 CADM1 CHST7 SERTAD4

Column: 44321_2024_105_MOESM6_ESM.xlsx-DLD1_NTC_oxa_vs_TKO_oxa-Unnamed_11
Genes (156): PERP MMP14 PALM3 GSTM3 ARHGAP40 GGT7 BTNL9 FHOD3 FLG CXCL16 GSTO2 PLBD1 HK1 WIPI1 TMEM52B CADM1 TMEM64 FOXN3 USP47 ZNF185 ACP6 LAMA5 HTR1D ELFN2 SCIN PRR15L LEPR MAP1LC3A ZNF141 TSPAN12 THNSL2 HSD11B2 ARSL SRPX SEMA6B DPEP1 MLF2 BAZ2B THADA QPCT TPK1 ARHGEF4 HMGCS2 KIAA1217 SCEL PLA2G4F GAMT LTBP1 NDUFAF4 ZNF761 DIAPH2 ZNF577 TMED3 GPC2 SIPA1 KLHL4 SLC2A10 SLC7A8 ERAL1 ARMCX3 ZNF620 WWC2 OLR1 NREP TMT1B TRPV3 PSD3 NPM2 CYBRD1 PCDHGA10 LGALS3BP CLIC5 CCL28 NOMO2 PRKCQ S100A10 NDRG2 NINJ2 SLC8B1 AURKA WDR48 COX7A2 PDE4D MAPK12 ZNF559 RABGAP1L TPM2 FAM114A2 CALCA POLR3G ZNF875 DZIP3 SLC16A3 DGKG SERTAD4 GLMN LHX6 PROM2 KCNJ5 TMC5 CADPS2 ARNT2 TRANK1 ZNF718 PDE3A GPC4 DNTTIP2 KIF23 CYTIP GLIPR2 IPO11 ICAM1 LRP12 FBP1 FAM114A1 PRKCH DGKH SLC39A8 PTPRD HYCC1 CHMP5 NIBAN1 PLCE1 ECPAS TMTC2 PRSS8 POF1B NBEA ATL3 STOM CMBL CHST7 TGM1 G6PD QKI CABP4 SULT2B1 FER1L6 ZNF260 APRT ZNF532 VAV2 EPB41L2 GAN DEGS2 THSD4 IQSEC2 MAGED1 HSPG2 ZFP30 TFRC AFAP1L2 MSI1 COLGALT2 QPRT TXNIP

Column: 44321_2024_105_MOESM6_ESM.xlsx-DLD1_NTC_oxa_vs_TKO_oxa-List_of_top_upregulated_genes_between_NTC_oxa_vs_TKO_oxa_DLD1
Genes (166): STAMBPL1 BCL11A EFNB1 KIF1A UBE2H GIT1 ATP6V0E2 SERPINE2 SEMA3B HBEGF TMEM139 USP11 TSC22D4 BCL2L12 MT2A PLCD3 GRPR PPP1R15A MAP1LC3B PPP1R18 MYD88 TNFRSF21 ERBB3 TNIK DENND2B DCBLD2 CERCAM CAVIN1 QSOX1 EFHD2 FSTL3 NFKB2 TOR4A MYH14 SLC25A27 FAM8A1 VEGFA PRR7 PPIE MFHAS1 C6orf15 SERPINH1 PPP1R14C ABL1 TMPRSS4 RTN2 KLF10 BMI1 AP5B1 KBTBD11 HPCAL1 INPP1 CHAC1 GPRASP2 KIFC2 IRS2 H2AC6 ZNF318 NRARP MET MEX3D ASS1 NMU RUSC1 ABCB1 RELB PTGR1 DRAP1 CYP2S1 TCEAL3 SAMD5 ITPRIPL2 ANKRD11 SLC7A7 FOXD1 MOSMO JADE2 DENND4B PPP2R2D KCNC3 SLC6A20 SOX13 SLC1A4 SLC41A1 KLF4 SORT1 KIRREL1 ATF3 RAP2A KATNAL2 CNN3 CHRM3 BMP1 CCDC9B VIL1 PCGF6 EGR3 CDC34 CST6 CLIP2 TTLL3 MKX SEPTIN8 IL27RA TLNRD1 TSPAN5 ZNF395 FOSL1 RPL12 PLCB3 LRRC8A PTK7 KIAA1549L MAFF IL7 NISCH GPRIN1 CHRNB1 TBC1D1 SRSF3 PTPN13 TNK2 ADAMTSL5 FHDC1 SLC43A2 DHRS2 TRIM15 EXO1 SPTB LHFPL6 PTPRR TIMP3 SLC6A14 IFI44 KCNC4 ICAM2 LRP10 ARRDC3 SPNS2 TMEM44 MIF CCHCR1 NR2F1 GIPR SRD5A1 SYTL2 SLC44A4 KRTAP3-1 SAV1 WNT7B MISP3 GPR37 COL17A1 PKIB COBLL1 STMN3 SEZ6L2 CFLAR TNFRSF11A LRFN4 NUP62CL PRKD3 HLTF CACNB3 NECTIN1 DDAH2

Column: 44321_2024_105_MOESM6_ESM.xlsx-DLD1_NTC_oxa_vs_TKO_oxa-Unnamed_24
Genes (165): BCL11A SLC6A14 H2AC6 MOSMO KIRREL1 USP11 TMEM44 SEZ6L2 BMP1 KIF1A STMN3 TNIK TIMP3 TNFRSF21 ABCB1 MISP3 DENND2B CST6 DDAH2 KLF4 KRTAP3-1 BCL2L12 PTGR1 LRRC8A PTK7 MEX3D QSOX1 CLIP2 ADAMTSL5 RELB CHRNB1 TTLL3 PPIE PPP1R14C RUSC1 MYD88 UBE2H PRKD3 ICAM2 SLC44A4 BMI1 STAMBPL1 TBC1D1 MET LRFN4 TNFRSF11A SORT1 KIAA1549L EFNB1 CAVIN1 SAV1 MFHAS1 ERBB3 VEGFA SRD5A1 ASS1 CCDC9B GPRIN1 ZNF318 NFKB2 TMEM139 CHAC1 SLC6A20 INPP1 VIL1 SLC43A2 KIFC2 RTN2 IL27RA WNT7B NECTIN1 SLC7A7 EXO1 SLC1A4 ABL1 COBLL1 TLNRD1 PLCB3 DHRS2 NR2F1 CHRM3 TNK2 MKX COL17A1 CACNB3 SRSF3 PTPN13 GIT1 SAMD5 GIPR SERPINH1 ARRDC3 EFHD2 AP5B1 CCHCR1 TRIM15 DRAP1 C6orf15 SPNS2 TMPRSS4 FSTL3 KCNC3 KCNC4 JADE2 ITPRIPL2 KBTBD11 SERPINE2 SEMA3B PKIB IL7 TOR4A CNN3 NMU FHDC1 SPTB PPP1R15A ZNF395 ANKRD11 SLC25A27 MT2A GRPR ATP6V0E2 PTPRR NISCH DCBLD2 MAP1LC3B PPP1R18 MYH14 PRR7 GPRASP2 RPL12 FOXD1 LRP10 SYTL2 IFI44 CFLAR KLF10 HPCAL1 PLCD3 GPR37 SLC41A1 RAP2A CDC34 DENND4B MAFF TCEAL3 FOSL1 MIF KATNAL2 CYP2S1 ATF3 TSC22D4 IRS2 HBEGF LHFPL6 FAM8A1 PPP2R2D HLTF NRARP PCGF6 NUP62CL CERCAM EGR3 SOX13 TSPAN5

Column: 44321_2024_105_MOESM6_ESM.xlsx-HCT15_NTC_oxa_vs_TKO_oxa-List_of_top_downregulated_genes_between_NTC_oxa_vs_TKO_oxa_HCT15
Genes (184): SESTD1 CIB2 CPQ MX2 HOXB6 RBP4 CECR2 ERP27 ZNF716 DPYSL3 CIB3 TP53INP1 SLC6A7 MT1M PDK4 PCDHB11 GFY SULT1C2 ANG LINGO1 SKAP1 CD177 RNF157 C1QL4 HOXA6 SKAP2 RASGEF1B TBC1D8B APOL1 HSPB8 C6orf141 PLEKHH2 DIRAS2 HOXB8 TNFAIP2 SHC2 SLC22A31 SLC51B ALDH3A2 XAF1 STK32A EFHD1 SLC26A8 COL6A5 CPA5 HPN PTPRD ISL1 PALM ADGRF4 C1QL1 FGD2 PLA2R1 HOXB9 RBM11 INHBB MAFB FOXA2 CYP1A2 ARHGAP28 ATP2A3 C11orf21 CGNL1 SEPTIN5 ELF5 CDH12 RIPPLY3 NRIP3 HOXC13 CST7 TENM2 SULT1C3 HOXA4 PCDHGA6 YPEL1 FLRT3 SEMA3A MYO3B GAS7 TRPS1 DACH1 INPP5D CCND2 CDX2 SLC52A1 EFNB2 FHOD3 ZNF284 KCNJ3 EEF1A2 OTULINL TM4SF1 PCDHB16 SSTR3 RAB27B FST BMF CPHXL HOXA5 TPSD1 PDE10A FAM20C OAS2 SH3BGRL ZBTB7C ALOX15 KLHL13 SCEL RAPGEF4 NFATC1 CACNG6 PRAME MAF FXYD6 ELAPOR2 HRNR FOXP2 HOXA7 TIPE3 MNS1 PLOD2 GASK1B VWF HMGN5 LRRC36 DDO C4orf54 GRIK4 HMSD ZNF93 PALM3 RASSF9 GLIS3 NTRK2 AGBL2 NTN5 TXNIP CCRL2 AUTS2 IL36RN PCLO KRT5 RAB32 MOGAT3 PDGFC SLC6A1 ADAMTS14 SLC5A1 FRMD1 ZG16 CLIC5 LDLRAD1 C16orf54 SLC44A4 UPK2 KCNS2 CHRD INPP4B NPM2 PCSK1N LAMA1 KANK4 PCDHB2 ST8SIA1 FRMPD1 ZNF253 MAML2 TTC22 PPARG ALDH3B2 DHRS2 C6orf15 SATB1 SLAIN1 PRR15L HOXB3 HOXB7 ANTXR2 HOXB5 MLPH CYP4B1 OGDHL B3GALT4 GABRE

Column: 44321_2024_105_MOESM6_ESM.xlsx-HCT15_NTC_oxa_vs_TKO_oxa-Unnamed_11
Genes (183): TNFAIP2 CCND2 UPK2 CPHXL PLEKHH2 B3GALT4 TP53INP1 HOXB6 CPQ AUTS2 HOXB7 SKAP2 ALOX15 MOGAT3 PDGFC LAMA1 HMGN5 RASGEF1B SLC26A8 COL6A5 ADGRF4 CDX2 C6orf15 ANTXR2 MT1M ELF5 ZBTB7C HOXB8 CIB2 LRRC36 C11orf21 VWF RASSF9 APOL1 HRNR NTRK2 NFATC1 ZNF716 PCDHB16 FRMD1 C16orf54 PALM GAS7 SULT1C2 HOXB3 PCDHB11 INPP4B SHC2 TENM2 PPARG SH3BGRL FGD2 SLC52A1 RAPGEF4 SKAP1 CCRL2 GRIK4 SCEL BMF ERP27 MAF PCDHB2 RBM11 ISL1 RBP4 SLC5A1 RAB32 KCNS2 PLOD2 GABRE CGNL1 PDE10A ADAMTS14 TXNIP KRT5 RIPPLY3 NTN5 TTC22 AGBL2 HOXC13 ATP2A3 FRMPD1 ARHGAP28 SSTR3 HOXB5 RNF157 FOXP2 KCNJ3 C6orf141 EFHD1 ZNF93 CIB3 CPA5 MX2 MAML2 HPN PCLO DPYSL3 PLA2R1 HOXA5 GFY OGDHL FST PCDHGA6 XAF1 MNS1 INHBB TPSD1 C1QL4 HOXB9 LDLRAD1 TM4SF1 CDH12 DDO SLC44A4 DIRAS2 ANG GLIS3 FHOD3 MAFB SEMA3A CD177 ZNF253 SLC6A7 PTPRD HMSD HSPB8 FOXA2 HOXA7 TIPE3 OAS2 FXYD6 C1QL1 ST8SIA1 FAM20C ZNF284 GASK1B TBC1D8B KANK4 PRAME ALDH3A2 SATB1 TRPS1 ELAPOR2 HOXA4 HOXA6 LINGO1 EFNB2 ZG16 MYO3B CST7 CHRD FLRT3 SLAIN1 KLHL13 SLC6A1 NRIP3 SULT1C3 CECR2 IL36RN DHRS2 C4orf54 CLIC5 RAB27B DACH1 OTULINL YPEL1 MLPH SLC22A31 SESTD1 PRR15L PALM3 ALDH3B2 CYP4B1 INPP5D PCSK1N STK32A CACNG6 EEF1A2 PDK4 NPM2 CYP1A2 SLC51B

Column: 44321_2024_105_MOESM6_ESM.xlsx-HCT15_NTC_oxa_vs_TKO_oxa-List_of_top_upregulated_genes_between_NTC_oxa_vs_TKO_oxa_HCT15
Genes (152): HHIP LTA DKK1 CTRB1 TF GJC1 EPHA8 LCN10 BST1 AOC3 ARHGEF10 GARIN1B RTN1 TRO GATA5 CIMAP1A DOC2B MAP2 RAB33A MINAR1 LPAR3 ZDHHC19 DAAM2 MN1 TAF7L HHATL SAMD14 EBF3 SLC6A13 ACTL8 GASK1A NCF2 SLC17A9 CLEC3B LCNL1 REELD1 EPHA3 TP53AIP1 RCAN2 SASH3 P2RY1 ANKK1 SEMA5A ST8SIA5 ESPNL TSPO2 NOG LCN6 ZNF501 HDAC9 IL17B RFLNB TTN EHD3 ARL9 ITIH3 ADAM11 TCP10L HK3 CHD5 NAV3 KCNT1 MATN4 MYO1G ARMCX1 CHGA EFNB3 AKR1C1 SLC9C1 CTSF TDRP DPYSL4 RP1 LHX3 SLC4A1 SMO MARCHF4 JPH3 SLC45A2 COL20A1 NHLH1 LGR5 A1CF SSUH2 ALLC ALX4 FAM90A1 PERCC1 INSL4 ESRRB CPO SLC22A1 CNDP1 ZNF454 SLCO1A2 MOBP AOC2 CYP2C9 CCDC27 SMIM23 SYCP2 SUSD5 SLC13A3 SPEM1 CYP2C8 CYP2E1 NCF1 IL2RG MTTP DNAH2 GRM6 ZNF610 KCNJ6 IQCF1 SYNDIG1L ADORA2A DUOXA1 TG ALB ATP4A P2RX2 KLKB1 NR5A1 RASSF2 NMRK2 SLCO1B1 KRTAP5-9 HGFAC ODAM CCDC166 IL13 PI3 F7 ERVH48-1 HNF1A F2 CAMKV PKD1L1 MGAM2 CMA1 SPEM2 ADGRG3 MUC5AC LRRN2 IGSF11 PMEPA1 DNAH10 SERPINF2 FBN1 STAB1 CLIC2 IL7R

Column: 44321_2024_105_MOESM6_ESM.xlsx-HCT15_NTC_oxa_vs_TKO_oxa-Unnamed_24
Genes (150): DNAH2 FAM90A1 DNAH10 TTN SSUH2 CLIC2 CYP2C8 DPYSL4 GRM6 CCDC166 COL20A1 SLC4A1 HHIP ARMCX1 CMA1 SYNDIG1L CYP2E1 MAP2 LTA LCNL1 HDAC9 NHLH1 NR5A1 ARL9 DAAM2 ADGRG3 TRO SYCP2 SLC6A13 IL7R REELD1 ADORA2A LHX3 HNF1A MGAM2 KCNJ6 LPAR3 GASK1A ZNF610 CIMAP1A TAF7L TSPO2 LRRN2 EPHA8 SMIM23 KCNT1 DKK1 MUC5AC SEMA5A FBN1 IQCF1 CYP2C9 SLC45A2 TDRP TG IL2RG KLKB1 EBF3 MYO1G HHATL LCN6 SAMD14 ZDHHC19 RASSF2 ZNF501 MN1 HK3 CHD5 SUSD5 GJC1 ZNF454 RCAN2 CLEC3B ACTL8 SLC22A1 ERVH48-1 NCF1 TF ALB IGSF11 PMEPA1 JPH3 MOBP CNDP1 SLCO1A2 P2RX2 ALX4 DUOXA1 ODAM CPO ARHGEF10 TCP10L SPEM1 MINAR1 AOC3 LGR5 EHD3 NCF2 GARIN1B CCDC27 CTRB1 P2RY1 MTTP F2 ATP4A MATN4 IL17B CHGA EFNB3 ADAM11 ST8SIA5 STAB1 NOG SMO NAV3 RP1 RTN1 GATA5 PKD1L1 F7 TP53AIP1 AOC2 SASH3 SLC17A9 DOC2B ESRRB NMRK2 PI3 LCN10 ALLC RFLNB INSL4 CAMKV EPHA3 SLC13A3 AKR1C1 SERPINF2 ANKK1 KRTAP5-9 SLCO1B1 BST1 ESPNL RAB33A HGFAC SLC9C1 IL13 SPEM2 A1CF ITIH3 CTSF

Column: 44321_2024_105_MOESM7_ESM.xlsx-Top_DEGs_up_in_OXA_lines-DLD1
Genes (82): HUNK MDK NHLRC4 ENHO HCAR3 B3GAT1 HTR1D ARRDC4 PDE10A RPP25 C5AR1 PLPPR3 TTLL6 CPA4 CATSPERQ PRR35 GPR137C AP3B2 CALHM4 UCN2 PTX4 LYG2 DACT3 KCNB2 FGF2 PKDREJ APLP1 LCN6 FCGRT CCDC27 RGS11 ADRB2 DMC1 PEAR1 COL20A1 FREY1 SDR42E1 S1PR5 C16orf90 CHGA AKAP12 BAIAP3 ARHGDIG TBXA2R CCN1 PNMA2 IGF2 FOXD4 PDCL2 PAX5 DIRAS1 C1QTNF2 RASD2 MEIS3 LYPD1 KRTAP3-1 PTGER2 TMEM217 VWA5B2 CHRD WNT16 NLRP3 ANK1 TXNIP GNG13 RASGRP3 SNAI2 ANO2 TMEM210 PDE6G PTGES3L AZU1 RNF152 MSLN LYPD5 RGS22 COL1A1 LCN10 KCNG2 INHA ZNF345 ATAD3C

Column: 44321_2024_105_MOESM7_ESM.xlsx-Top_DEGs_up_in_OXA_lines-HCT15
Genes (252): SLC26A8 HSPA2 EPSTI1 LBX1 IL1R2 LTB APOL3 TGM2 KRTAP2-3 PDE6G KRT13 EDN2 LIMS2 IGF2 FGF22 LHX2 GPR55 DMBX1 NPPB GAL3ST3 MSANTD1 UCN2 VWF CALD1 CLCN1 SCN4B CYP1A2 RHBDL3 SCN2B HBA1 MYL9 IL36RN TNFRSF9 C3 RSAD2 PI16 GARIN5B SPIB CACNG6 DISP2 RAB3B MUC2 MDGA1 ITGAM OR4C6 SPTSSB S100A3 AXL PDE4C TENT5C SPINK2 RTP4 DDO ANXA8 ANK1 CHRNA6 TMPRSS7 GNAT1 ZNF512B CPA4 CACNG8 ATP6V0A4 LINGO1 APLP1 CRYM GPR137C C1QTNF2 OTOF RPP25 HTR3A RELB ZFP28 H2BC11 SLC19A3 DYDC2 CEACAM6 BIRC7 APOE RASGRP3 UPK2 KRT9 MATK PHF21B PSG4 ITGB3 RASGEF1B EIF4E1B GCNT4 SBK2 C22orf31 PLA2G4D PTH1R OBSL1 SCUBE1 LCK ETS1 IL12RB1 VANGL2 IFI44 THPO GIMAP2 APOBEC3G KRT74 NGFR DIRAS1 ITGAX COL24A1 CDHR4 TPSD1 CIB2 ZNF488 MX2 SFTA2 ALPL ABCG4 ANKRD1 NES LRRC36 IGF2BP1 CIBAR2 MILR1 CALHM3 IFI44L GZMM PRR35 CRLF2 CYP24A1 C2CD4C SYNPO2L GNAO1 CLDN1 GPR20 WFDC1 IL2RG LAPTM5 GPRC5B MMP19 RBP4 TMEM40 JPH2 APOD TRIML2 HOXD1 ALPP LY6D VSTM1 ADAMTS2 MCAM COL5A3 ANKRD2 SHD CRIP2 KIF25 PTPN7 CX3CL1 XAF1 HSPB8 HS3ST6 UNC13A ECM1 OMP ANXA8L1 KLK5 IGFL1 ATG9B FAM3B DMKN SCNN1B ACVRL1 HRC ANO2 ATP2A3 ELF5 ARHGDIB NYAP2 IL12B APOBEC3A EBI3 ARRDC4 FST RFPL4A LCN10 LYPD3 DCLK1 COL9A2 FBLL1 FBXO17 RUBCNL SERPINE1 LRRC15 CNGB1 SUN3 CST6 TXNIP FLT4 ADGRB1 PLA2G4C ZYG11A GPR17 PINLYP C16orf90 VGLL1 SRRM4 UBA7 AVPR1B ADRA2B MRGPRG NXPH3 REN S100A2 ADGRB2 ERP27 DRGX PLAAT4 CLDN6 RNF151 ATAD3C GBP1 CIDEC SPMAP2 KRT17 GFAP HOXC10 LY6G6C MDK HCAR3 RNF113B SELL KCND3 SPHK1 AZU1 C4orf54 MT3 KCNQ5 RIPPLY3 PLET1 APOL1 IL15 CARD6 IL1A C13orf46 HLA-DPA1 ZFR2 TBXA2R CRYAB TNFSF10 CREB3L3 TTLL6 ASTL SSTR3 SLC15A3 ATP1A4

Column: 44321_2024_105_MOESM7_ESM.xlsx-Overlapping_mRNA_bet_lines-Unnamed_1; 44321_2024_105_MOESM7_ESM.xlsx-Overlapping_mRNA_bet_lines-Unnamed_5
Genes (23): HCAR3 RASGRP3 PDE6G GPR137C MDK TBXA2R ANO2 C16orf90 RPP25 TXNIP PRR35 ATAD3C TTLL6 DIRAS1 LCN10 ANK1 UCN2 CPA4 ARRDC4 IGF2 APLP1 C1QTNF2 AZU1
